Source: Rummagene, which extracts columns of genes from supplementary tables. Genes are given as human symbols even where the study used another organism, and not in the table's order.

Genes (5): BDNF, IL1B, CCL2, IL10, IL6
Column: 11695_2022_Article_6319.nxml--Unnamed_0

Paper: PMC9834365
